Gene lists read by software from the paper's tables and supplementary files (Rummagene). Names were converted to human gene symbols, whatever the organism studied; row order is not kept.

Genes (6): CFI PIR LXN PC NAA50 SLC25A1
Column: 41598_2025_Article_99021.nxml-Table_2-Variable

Paper: PMC12123040
